Source: Rummagene, which extracts columns of genes from supplementary tables. Genes are given as human symbols even where the study used another organism, and not in the table's order.

Genes (71): CCL4L1, ARTN, FGF16, MAPK12, EIF4A3, CA6, WNK3, CD40LG, NTN1, SHH, IFNL2, FSTL3, CA13, POSTN, RSPO4, BCAN, ABL1, GPC2, RNASEH1, SEZ6L2, STAT1, PPIF, TNFRSF19, LCN2, SFRP1, DNAJB1, IL3RA, HK2, IDE, EIF4G2, FER, CHST15, UNC5D, FABP3, DPT, CST7, TIMP3, SPHK1, MAPK8, MAPK13, ANG, NTF3, FGF7, LAG3, PDE7A, DCTPP1, TIMP1, MAPK9, TIMP2, NME2, CSK, MST1, IL7, CTSV, B2M, RPS6KA5, MAP2K1, DLL4, CFL1, FCGR3B, TNFRSF1A, HAT1, LYZ, L1CAM, SBDS, HPX, IL33R, CFI, AK1, NID1, SIGLEC14
Column: viruses-12-00771.nxml--Unnamed_0
Caption: these are depicted in Figure 2A and were imported into IPA for bioinformatics analyses. **Table 2**  List of significantly dysregulated Caco-2 proteins after ZIKV infectionGeneUpregulated ProteinsEIF4G2NTF3UNC5DAK1MAPK9LAG3NME2HPXFABP3MAPK13NTN1FERIL7RPS6KA5PPIFCA13MST1TIMP3SHHFCGR3BRSPO4L1CAMLCN2CCL4L1CA6ARTNTNFRSF1ADPTIL3RANID1GPC2FGF7TNFRSF19IFNL2FGF16TIMP2POSTNSEZ6L2CHST15B2MABL1CST7DLL4SIGLEC14MAPK12BCANPDE7ASPHK1TIMP1CFICD40LGSFRP1CSKRNASEH1CFL1HAT1SBDSWNK3HK2EIF4A3DNAJB1STAT1MAP2K1MAPK8IDELYZDCTPP1IL1RL1Downregulated ProteinsCTSVANGFSTL3

Paper: PMC7412063
